Paper: PMC3202536
Source: Rummagene, which extracts columns of genes from supplementary tables. Genes are given as human symbols even where the study used another organism, and not in the table's order.

Column: pone.0026521.s009.xls-136_miRNAs-Table_S3_Analysis_of_the_top_500_conserved_genes_predicted_by_TargetScan_in_the_human_genome_to_be_targeted_by_one_of_the_136_miRNAs
Caption: total context score (defined by TargetScan for the conserved targets) from highest to lowest (**Table S3**)  Analysis of the top 500 conserved genes predicted by TargetScan in the human genome to be targeted by one of the 136 miRNAs. (XLS)  Click here for additional data file
Genes (442): ABCA1, ABCE1, ABHD13, ABHD17C, ABI2, ABL2, ACSL4, ACTC1, ACTR2, ACVR1C, ACVR2B, ADAMTS6, ADAT2, ADRB1, AFF1, AFF4, AGTR2, AK3, AKAP12, ANGPT2, ANO3, AP1S2, APAF1, APPL2, ARHGAP20, ASPH, ASPN, ATAD2, ATAD2B, ATP11C, ATP6AP2, ATP6V1G2, ATP8A1, ATXN1, ATXN3, AUH, B3GNT5, BCAT1, BEND3, BET1, BICRA, BMP3, BRWD1, C2CD2, C2CD5, C2orf69, C3orf52, C3orf70, C5orf22, CALCR, CAVIN2, CCDC117, CCKBR, CCNE2, CCNJ, CD69, CDC40, CDK5R1, CDYL, CELSR3, CHIC1, CHORDC1, CIPC, CLCN6, CLIP4, CNOT6L, COG3, COL3A1, COL4A4, CPED1, CREB5, CREBRF, CREBZF, CRISPLD1, CROT, CTDSPL, CTTN, CYBRD1, DAZ3, DAZ4, DCP2, DCUN1D4, DDX3X, DDX3Y, DENND6A, DEPDC1, DICER1, DIP2B, DNAJC27, DNAJC8, DOHH, DORIP1, DPY19L4, DSEL, DYNC1LI2, EED, EIF5A2, ELL2, EN1, ENPP5, EPHA7, ERBB4, ETNK1, EXOC5, EXOC8, EYA4, FAM167A, FAM168B, FAM234B, FAM76A, FAM8A1, FAT3, FBXO34, FBXO48, FBXW2, FBXW7, FGF5, FIGN, FIGNL2, FLI1, FLRT2, FLRT3, FNIP1, FOXN2, FOXP1, FSCN1, FUT9, FYCO1, FZD4, G2E3, GABRA1, GABRA4, GALNT7, GCC2, GJA1, GK5, GLCE, GLRB, GNPNAT1, GPAM, GPM6A, GPR6, GTPBP10, GXYLT1, HACD3, HAPSTR1, HCN3, HELZ, HMGA2, HNF4G, HNMT, HNRNPA0, HNRNPA3, HOXA7, HOXC8, IFIT5, IKBIP, INTU, IPO5, IRF8, ITGB8, KIAA0408, KITLG, KLF12, KLF3, KLHL20, KLHL24, KLHL28, KLHL42, KMT5A, KRAS, LATS2, LDLRAD4, LEPR, LHX8, LIN28B, LIN54, LMBR1, LMO3, LONRF1, LRCH2, LRP1B, LRP2, LRRC2, LYRM2, LYVE1, MAGT1, MAN2A1, MAP2, MAP3K1, MAP3K2, MCFD2, MDGA2, MEOX2, MFAP3, MGAT3, MIB1, MICU3, MIER1, MIER3, MITF, MKRN3, MMP14, MOB4, MON2, MOSPD1, MPZL2, MRC1, MRTFB, MSN, MTDH, MTMR9, MYBL1, MYCN, MYCT1, MYRF, MYT1L, NABP1, NAP1L5, NAPEPLD, NAV3, NCALD, NCK1, NCKAP5, NCOA1, NEDD4, NEDD9, NEGR1, NEUROD1, NEXMIF, NF1, NR3C1, NR5A2, NRP2, NT5E, NUDT12, NUDT21, NUP50, ONECUT2, OSBPL11, OSBPL3, OSBPL8, OTUD4, PALS1, PAN3, PAQR3, PARM1, PDCD1LG2, PDE4B, PDE4D, PDE5A, PDLIM3, PDS5B, PELI1, PGAP1, PHLDA1, PHOX2B, PI15, PID1, PIK3C2A, PIKFYVE, PIP4K2A, PKD2, PKP4, PLAG1, PLEKHA3, PLK2, PNRC2, POLR3G, PPARA, PPIP5K2, PRDM1, PRKAA2, PRKACB, PRR16, PRUNE2, PTAR1, PTEN, PTGFR, PTGFRN, QSER1, RAB22A, RAB3IP, RAB8B, RANBP6, RAVER2, RB1CC1, RBM12, RBM47, RECK, REEP3, RELCH, RGPD5, RGS17, RHOBTB3, RHOG, RIT1, RNF125, RPS6KB1, RRP15, RSBN1, RTKN2, RUFY2, RUNX2, S100PBP, SAMD12, SAMD5, SATB1, SCG3, SCN1A, SCN2A, SCN9A, SEC23IP, SEL1L, SEMA5A, SEMA6D, SERP1, SH2B3, SH3TC2, SIX4, SKIDA1, SLAIN1, SLC11A2, SLC12A2, SLC12A5, SLC1A1, SLC1A2, SLC2A13, SLC37A3, SLC44A1, SLC4A4, SLC5A3, SLC6A1, SLC6A14, SLC7A11, SLC9A6, SNTB2, SNX13, SNX16, SNX4, SPATA2, SPIN1, SPOPL, SPRED1, SRGAP2, ST6GALNAC3, ST8SIA3, STARD13, STC1, STK38L, STRADB, SYCP1, SYT14, SYT4, TAB3, TACC1, TASOR2, TBL1XR1, TCF4, TEAD1, TENT4B, TET3, TGFBR2, TJP1, TMED5, TMEM106B, TMEM170B, TMEM267, TMEM94, TMF1, TMPO, TNKS2, TNPO1, TNRC6A, TNRC6B, TOM1L1, TOP1, TRAF6, TRIM2, TRIM33, TRIM45, TRIM71, TSHZ3, TSLIG3A, TULP4, TUT4, TWF1, TXLNB, U2SURP, UBE2D1, UCN2, USP15, USP37, USP53, UST, VAMP3, VAPA, VASH2, VSX1, WASL, WBP2, WDR7, WDR91, WIPF1, WNT16, WNT5A, XRN1, YOD1, ZBTB21, ZBTB34, ZBTB41, ZBTB44, ZEB1, ZEB2, ZFHX4, ZFP14, ZFR, ZFYVE16, ZIC4, ZKSCAN1, ZMYND11, ZNF138, ZNF148, ZNF267, ZNF281, ZNF439, ZNF440, ZNF468, ZNF516, ZNF563, ZNF594, ZNF644, ZNF654, ZNF689, ZNF700, ZNF706, ZNF763, ZNF776, ZNF793, ZNF800, ZNF81, ZNFX1
